Paper: PMC10953047
Source: Rummagene, which extracts columns of genes from supplementary tables. Genes are given as human symbols even where the study used another organism, and not in the table's order.

Column: ART-75-697-s002.docx-1-Table_S1_Module_assignment_and_Taqman_Probe_ID_for_the_94-gene_expression_panel
Genes (92): SERPINA1 RSAD2 NT5C3B PIP4K2A ADIPOR1 DEFA4 NFIX IFI44L MMP8 DEFA3 CEACAM6 IFI27 ELANE LTF TXNDC5 ARG1 CR1 NAMPT MAP2K3 LY96 BST2 JCHAIN IGF2BP2 OLR1 MAPK14 MX1 CKAP4 HP IFIH1 S100A12 HMGB2 CXCL10 CEACAM8 CAMP HERC5 BST1 ISG15 IFIT1 SLPI ADGRG3 AZU1 CLEC4D CD55 IFI44 TNFRSF17 EIF2AK2 GBP1 MKNK1 GSPT1 XAF1 IFI6 ANXA3 UBE2L6 DERL3 UNC93B1 MMP9 PIK3CD FLCN FCAR BCL2L1 MPO CCL8 PGLYRP1 PPIA MXI1 IL18RAP LAMP3 SP100 CASP1 GUK1 TAP1 CD63 STAT1 MCEMP1 IFI16 SOCS1 HCK CEACAM1 PHF11 S100P H3-3B TCN1 ITGAM SERPING1 ARHGAP9 BCL6 CXCL11 DEFA1 IRF7 NCF4 TRIM38 PLEK2
